Paper: PMC10794458
Gene lists read by software from the paper's tables and supplementary files (Rummagene). Names were converted to human gene symbols, whatever the organism studied; row order is not kept.

Column: 204_2023_3649_MOESM3_ESM.docx-0-Unnamed_0
Genes (22): ACTB ADH4 ANXA10 ARG1 CCL20 CD36 CPT1A CYP2B6 CYP2D6 CYP3A4 CYP7A1 FABP1 FASN GAPDH HMGCR HMGCS2 INSIG1 PDK4 PLIN2 POR SLCO1B1 SREBF1

Column: 204_2023_3649_MOESM4_ESM.xlsx-Sheet1-gene_name
Genes (13): ANXA10 ARG1 CCL20 CD36 CYP2D6 CYP3A4 CYP7A1 FASN INSIG1 PLIN2 POR SLCO1B1 SREBF1

Column: 204_2023_3649_MOESM5_ESM.xlsx-Sheet1-gene_name
Genes (13): ACAT2 ADH4 CD36 CPT1A CYP2B6 CYP3A4 CYP7A1 FABP1 HMGCR HMGCS2 PDK4 PLIN2 UGT1A1
